Paper: PMC3677859
Source: Rummagene, which extracts columns of genes from supplementary tables. Genes are given as human symbols even where the study used another organism, and not in the table's order.

Column: NIHMS474071-supplement-1.pdf-0-Gene
Caption: recurrence nor consanguinity have been observed in any families including the 18 reported here (**Supplementary note**)
Genes (10): ACTB, ACTG1, CXCL16, FLNB, IGF2R, KAT6A, MYCBP2, PAX9, PEAR1, SLTM
